Gene lists read by software from the paper's tables and supplementary files (Rummagene). Names were converted to human gene symbols, whatever the organism studied; row order is not kept.

Genes (9): CYBB, GPX1, GSR, NOX1, RPL13, RPL35, RPS16, SOD1, SOD2
Column: pntd.0009214.s002.docx-0-Gene
Caption: final volume of 10 μL containing 200 nM of each SYBR green designed primers (**S1 Table**)  Oligonucleotides used in the study.(DOCX)  Click here for additional data file

Paper: PMC7978340
